Paper: PMC6789186
Gene lists read by software from the paper's tables and supplementary files (Rummagene). Names were converted to human gene symbols, whatever the organism studied; row order is not kept.

Column: WJSC-11-634.nxml--Gene_mutation
Genes (5): SNCA, PRKN, GBA1, LRRK2, PINK1
